Paper: PMC13637322
Source: Rummagene, which extracts columns of genes from supplementary tables. Genes are given as human symbols even where the study used another organism, and not in the table's order.

Column: 12916_2026_5049_MOESM2_ESM.docx-0-Symbol
Genes (7): ADGRG1 ADGRG5 G0S2 GAPDH SNAI1 TWIST1 ZEB1
